Gene lists read by software from the paper's tables and supplementary files (Rummagene). Names were converted to human gene symbols, whatever the organism studied; row order is not kept.

Genes (5): FNDC1 PRKAR2B PIK3R4 B3GNT2 SMPD3
Column: evaf112.nxml-Table_1-Unnamed_0

Paper: PMC12703197
